Paper: PMC7227791
Source: Rummagene, which extracts columns of genes from supplementary tables. Genes are given as human symbols even where the study used another organism, and not in the table's order.

Column: fgene-11-00352.nxml--Gene
Caption: as the key gene set of CD8+ T cells, and they are listed in **Table 1**  The 20 key genes for CD8+ T cellsSLCO3A1PXNCKAP2MGAT3SFTPCVCLRASGRP2PLAC8AESFAM65BNHSL2S100A10RAB3GAP1WIPF3OSBPL5CXCL13GEMS1PR1TAGLN2C16orf54
Genes (20): NHSL2 PLAC8 RIPOR2 S1PR1 CXCL13 SFTPC S100A10 MGAT3 SLCO3A1 C16orf54 OSBPL5 GEM WIPF3 RAB3GAP1 CKAP2 PXN RASGRP2 VCL TAGLN2 TLE5
